Gene lists read by software from the paper's tables and supplementary files (Rummagene). Names were converted to human gene symbols, whatever the organism studied; row order is not kept.

Genes (5): ALK, FGFR1, FGFR2, FGFR3, FGFR4
Column: IENZ_35_1673745.nxml--Tyrosine_kinase
Caption: testing it against our in-house panel of tyrosine kinases. The results were summarised in **Table 4**  Selectivity of 9 u in a panel of kinasesFlt-1RETc-SrcIGF1Rc-MetEGFRErbB2

Paper: PMC6844396
